Gene lists read by software from the paper's tables and supplementary files (Rummagene). Names were converted to human gene symbols, whatever the organism studied; row order is not kept.

Genes (21): ARHGEF10, ARHGEF10L, AXIN1, BAZ1A, CASP9, CDKN2A, CDKN2C, CPEB3, FANCA, FANCC, GPC5, LARP4B, LEPROTL1, MGMT, PAX5, RFWD3, SOX21, STK11, SUFU, TSC1, TSC2
Column: 41467_2021_27889_MOESM11_ESM.xlsx-Figure3A-Source_data_for_Figure_3A

Genes (15): BRCA1, CCNC, CDKN2A, CDKN2C, FANCA, FANCC, FBXW7, LATS2, NF1, PAX5, PBRM1, PRDM1, STK11, SUFU, TNFAIP3
Column: 41467_2021_27889_MOESM11_ESM.xlsx-Figure3A-Unnamed_7

Genes (7): AKT2, DROSHA, FLT4, MDM2, MYCL, RAF1, SOX2
Column: 41467_2021_27889_MOESM11_ESM.xlsx-Figure3B-Source_data_for_Figure_3B

Genes (10): AKT2, ALK, CCNE1, EGFR, ERG, FLT4, MDM4, MITF, NTRK1, REL
Column: 41467_2021_27889_MOESM11_ESM.xlsx-Figure3B-Unnamed_8

Genes (41): ALK, ARID2, ASXL1, ATRX, BCL6, BCOR, BLM, BRD4, CASP8, CDC73, CIC, CREBBP, DNMT3A, ELF3, ERCC2, FAT1, FOXA1, GNA11, HNF1A, IDH1, JUN, KDM5A, KDM5C, KDM6A, LATS1, MAP3K1, NF1, NFE2L2, NOTCH1, NOTCH2, PBRM1, PDCD1LG2, PMS2, PPP2R1A, RAC1, RBM10, RNF43, SMAD2, SPEN, TET1, TP53
Column: 41467_2021_27889_MOESM11_ESM.xlsx-Figure4A-Source_data_for_Figure_4A

Genes (15): AKT2, ALK, CCNE1, DROSHA, EGFR, ERG, FLT4, MDM2, MDM4, MITF, MYCL, NTRK1, RAF1, REL, SOX2
Column: 41467_2021_27889_MOESM4_ESM.xlsx-CNADrivers_Gain-Supplementary_Table_3_Copy_number_gain_driver_results_with_univariate_and_multivariate_coefficient_estimates_p-values_and_q-values
Caption: in supplementary materials. We present the subset of statistically significant results in Supplementary Data **2**  Supplementary Data 2

Genes (30): ARHGEF10, ARHGEF10L, AXIN1, BAZ1A, BRCA1, CASP9, CCNC, CDKN2A, CDKN2C, CPEB3, FANCA, FANCC, FBXW7, GPC5, LARP4B, LATS2, LEPROTL1, MGMT, NF1, PAX5, PBRM1, PTEN, PTPRD, RFWD3, SOX21, STK11, SUFU, TNFAIP3, TSC1, TSC2
Column: 41467_2021_27889_MOESM4_ESM.xlsx-CNADrivers_Loss-Supplementary_Table_4_Copy_number_loss_driver_results_with_univariate_and_multivariate_coefficient_estimates_p-values_and_q-values
Caption: in supplementary materials. We present the subset of statistically significant results in Supplementary Data **2**  Supplementary Data 2

Genes (42): ALK, ARID2, ASXL1, ATRX, BARD1, BCL6, BCOR, BLM, BRD4, CASP8, CDC73, CIC, CREBBP, DNMT3A, EPHA3, ERCC2, FAT1, FLT4, FOXA1, GNAS, HNF1A, IDH1, JUN, KDM5A, KDM5C, KDM6A, KEAP1, LATS1, MAP3K1, NF1, NFE2L2, NOTCH2, PBRM1, PDCD1LG2, PMS2, RBM10, RNF43, SET, SPEN, TBX3, TET1, TP53
Column: 41467_2021_27889_MOESM4_ESM.xlsx-SNVDrivers_Pancancer-Supplementary_Table_6_SNV_driver_results_with_univariate_and_multivariate_coefficient_estimates_p-values_and_q-values
Caption: in supplementary materials. We present the subset of statistically significant results in Supplementary Data **2**  Supplementary Data 2

Genes (12): ATRX, BRAF, CASP8, FAT1, FOXA1, IDH1, NF1, NF2, PIK3CA, PTEN, SPOP, TP53
Column: 41467_2021_27889_MOESM4_ESM.xlsx-SNVDrivers_TumourType-Unnamed_1
Caption: in supplementary materials. We present the subset of statistically significant results in Supplementary Data **2**  Supplementary Data 2

Genes (61): AMER1, APC, APOBEC3B, ARHGEF10, ARHGEF10L, ARID1A, ATM, AXIN1, BAZ1A, BIRC3, BRCA1, BRCA2, CASP3, CASP9, CCNC, CDKN2A, CDKN2C, CPEB3, DCC, FANCA, FANCC, FANCD2, FBXO11, FBXW7, GPC3, GPC5, IGF2BP2, IKZF1, KDM6A, LARP4B, LATS2, LEPROTL1, LRP1B, MAP2K4, MEN1, MGMT, MLH1, MSH2, N4BP2, NF1, NF2, PAX5, PBRM1, PRDM1, PTEN, PTPRD, RAD17, RB1, RFWD3, SETD1B, SMAD4, SMARCB1, SOX21, STK11, SUFU, TNFAIP3, TSC1, TSC2, USP44, VHL, WT1
Column: 41467_2021_27889_MOESM7_ESM.xlsx-CNADrivers-Losses-Supplementary_Table_5_COSMIC_copy_number_loss_drivers; 41467_2021_27889_MOESM7_ESM.xlsx-Pan-cancer-Supplementary_Table_5_Copy_number_loss_driver_results_with_univariate_and_multivariate_coefficient_estimates_p-values_and_q-values; 41467_2021_27889_MOESM7_ESM.xlsx-AcuteMyeloidLeukemia-Supplementary_Table_5_Copy_number_loss_driver_results_with_univariate_and_multivariate_coefficient_estimates_p-values_and_q-values; 41467_2021_27889_MOESM7_ESM.xlsx-BladderCancer-Supplementary_Table_5_Copy_number_loss_driver_results_with_univariate_and_multivariate_coefficient_estimates_p-values_and_q-values; 41467_2021_27889_MOESM7_ESM.xlsx-BiliaryCancer-Supplementary_Table_5_Copy_number_loss_driver_results_with_univariate_and_multivariate_coefficient_estimates_p-values_and_q-values; and 26 more
Caption: of older individuals (Fig. 3B). Age-associated loss of FANCA (marginal log odds change = 0.01**5**)  Supplementary Data 5

Genes (40): AMER1, APC, ARID1A, ATM, AXIN1, BIRC3, BRCA1, BRCA2, CDKN2A, CDKN2C, FANCA, FANCC, FANCD2, FBXW7, GPC3, IKZF1, KDM6A, LATS2, LRP1B, MAP2K4, MEN1, MLH1, MSH2, NF1, NF2, PAX5, PBRM1, PRDM1, PTEN, PTPRD, RB1, SMAD4, SMARCB1, STK11, SUFU, TNFAIP3, TSC1, TSC2, VHL, WT1
Column: 41467_2021_27889_MOESM7_ESM.xlsx-Pan-cancer-Unnamed_42
Caption: of older individuals (Fig. 3B). Age-associated loss of FANCA (marginal log odds change = 0.01**5**)  Supplementary Data 5

Genes (26): AKT2, AKT3, ALK, CCNE1, DROSHA, EGFR, ERBB2, ERG, FLT4, GRM3, JUN, KAT6A, LMO1, MDM2, MDM4, MITF, MYC, MYCL, MYCN, NKX2-1, NSD3, NTRK1, PPM1D, RAF1, REL, SOX2
Column: 41467_2021_27889_MOESM6_ESM.xlsx-CNADrivers-Gains-Supplementary_Table_4_COSMIC_copy_number_gain_drivers; 41467_2021_27889_MOESM6_ESM.xlsx-Pan-cancer-Supplementary_Table_4_Copy_number_gain_driver_results_with_univariate_and_multivariate_coefficient_estimates_p-values_and_q-values; 41467_2021_27889_MOESM6_ESM.xlsx-AcuteMyeloidLeukemia-Supplementary_Table_4_Copy_number_gain_driver_results_with_univariate_and_multivariate_coefficient_estimates_p-values_and_q-values; 41467_2021_27889_MOESM6_ESM.xlsx-BladderCancer-Supplementary_Table_4_Copy_number_gain_driver_results_with_univariate_and_multivariate_coefficient_estimates_p-values_and_q-values; 41467_2021_27889_MOESM6_ESM.xlsx-BiliaryCancer-Supplementary_Table_4_Copy_number_gain_driver_results_with_univariate_and_multivariate_coefficient_estimates_p-values_and_q-values; and 26 more
Caption: one dataset and corroborated by similar effects in at least one other (Supplementary Data **4**)  Supplementary Data 4

Genes (716): A1CF, ABI1, ABL1, ABL2, ACKR3, ACSL3, ACSL6, ACVR1, ACVR2A, AFDN, AFF1, AFF3, AFF4, AKAP9, AKT1, AKT2, AKT3, ALDH2, ALK, AMER1, ANK1, APC, APOBEC3B, AR, ARAF, ARHGAP26, ARHGAP5, ARHGEF10, ARHGEF10L, ARHGEF12, ARID1A, ARID1B, ARID2, ARNT, ASPSCR1, ASXL1, ASXL2, ATF1, ATIC, ATM, ATP1A1, ATP2B3, ATR, ATRX, AXIN1, AXIN2, B2M, BAP1, BARD1, BAX, BAZ1A, BCL10, BCL11A, BCL11B, BCL2, BCL2L12, BCL3, BCL6, BCL7A, BCL9, BCL9L, BCLAF1, BCOR, BCORL1, BCR, BIRC3, BIRC6, BLM, BMP5, BMPR1A, BRAF, BRCA1, BRCA2, BRD3, BRD4, BRIP1, BTG1, BTK, BUB1B, CACNA1D, CALR, CAMTA1, CANT1, CARD11, CARS1, CASP3, CASP8, CASP9, CBFA2T3, CBFB, CBL, CBLB, CBLC, CCDC6, CCNB1IP1, CCNC, CCND1, CCND2, CCND3, CCNE1, CCR4, CCR7, CD209, CD274, CD28, CD74, CD79A, CD79B, CDC73, CDH1, CDH10, CDH11, CDH17, CDK12, CDK4, CDK6, CDKN1A, CDKN1B, CDKN2A, CDKN2C, CDX2, CEBPA, CEP43, CEP89, CHCHD7, CHD2, CHD4, CHEK2, CHIC2, CHST11, CIC, CIITA, CLIP1, CLP1, CLTC, CLTCL1, CNBD1, CNBP, CNOT3, CNTNAP2, CNTRL, COL1A1, COL2A1, COL3A1, COX6C, CPEB3, CREB1, CREB3L1, CREB3L2, CREBBP, CRLF2, CRNKL1, CRTC1, CRTC3, CSF1R, CSF3R, CSMD3, CTCF, CTNNA2, CTNNB1, CTNND1, CTNND2, CUL3, CUX1, CXCR4, CYLD, CYP2C8, CYSLTR2, DAXX, DCAF12L2, DCC, DCTN1, DDB2, DDIT3, DDR2, DDX10, DDX3X, DDX5, DDX6, DEK, DGCR8, DICER1, DNAJB1, DNM2, DNMT3A, DROSHA, EBF1, ECT2L, EED, EGFR, EIF1AX, EIF3E, EIF4A2, ELF3, ELF4, ELK4, ELL, ELN, EML4, EP300, EPAS1, EPHA3, EPHA7, EPS15, ERBB2, ERBB3, ERBB4, ERC1, ERCC2, ERCC3, ERCC4, ERCC5, ERG, ESR1, ETNK1, ETV1, ETV4, ETV5, ETV6, EWSR1, EXT1, EXT2, EZH2, EZR, FAM131B, FAM135B, FAM47C, FANCA, FANCC, FANCD2, FANCE, FANCF, FANCG, FAS, FAT1, FAT3, FAT4, FBLN2, FBXO11, FBXW7, FCGR2B, FCRL4, FEN1, FES, FEV, FGFR1, FGFR2, FGFR3, FGFR4, FH, FHIT, FIP1L1, FKBP9, FLCN, FLI1, FLNA, FLT3, FLT4, FNBP1, FOXA1, FOXL2, FOXO1, FOXO3, FOXO4, FOXP1, FOXR1, FSTL3, FUBP1, FUS, GAS7, GATA1, GATA2, GATA3, GLI1, GMPS, GNA11, GNAQ, GNAS, GOLGA5, GOPC, GPC3, GPC5, GPHN, GRIN2A, GRM3, H3-3A, H3-3B, H3C2, H4C9, HERPUD1, HEY1, HIF1A, HIP1, HLA-A, HLF, HMGA1, HMGA2, HNF1A, HNRNPA2B1, HOOK3, HOXA11, HOXA13, HOXA9, HOXC11, HOXC13, HOXD11, HOXD13, HRAS, HSP90AA1, HSP90AB1, ID3, IDH1, IDH2, IGF2BP2, IGH, IGK, IGL, IKBKB, IKZF1, IL2, IL21R, IL6ST, IL7R, IRF4, IRS4, ISX, ITGAV, ITK, JAK1, JAK2, JAK3, JAZF1, JUN, KAT6A, KAT6B, KAT7, KCNJ5, KDM5A, KDM5C, KDM6A, KDR, KDSR, KEAP1, KIAA1549, KIF5B, KIT, KLF4, KLF6, KLK2, KMT2A, KMT2C, KMT2D, KNL1, KNSTRN, KRAS, KTN1, LARP4B, LASP1, LATS1, LATS2, LCK, LCP1, LEF1, LEPROTL1, LHFPL6, LIFR, LMNA, LMO1, LMO2, LPP, LRIG3, LRP1B, LSM14A, LYL1, LZTR1, MACC1, MAF, MAFB, MALT1, MAML2, MAP2K1, MAP2K2, MAP2K4, MAP3K1, MAP3K13, MAPK1, MAX, MB21D2, MDM2, MDM4, MECOM, MED12, MEN1, MET, MGMT, MITF, MLF1, MLH1, MLLT1, MLLT10, MLLT11, MLLT3, MLLT6, MN1, MNX1, MPL, MRTFA, MSH2, MSH6, MSI2, MSN, MTCP1, MTOR, MUC1, MUC16, MUC4, MUTYH, MYB, MYC, MYCL, MYCN, MYD88, MYH11, MYH9, MYO5A, MYOD1, N4BP2, NAB2, NACA, NBEA, NBN, NCKIPSD, NCOA1, NCOA2, NCOA4, NCOR1, NCOR2, NDRG1, NF1, NF2, NFATC2, NFE2L2, NFIB, NFKB2, NFKBIE, NIN, NKX2-1, NONO, NOTCH1, NOTCH2, NPM1, NR4A3, NRAS, NRG1, NSD1, NSD2, NSD3, NT5C2, NTHL1, NTRK1, NTRK3, NUMA1, NUP214, NUP98, NUTM1, NUTM2B, NUTM2D, OLIG2, OMD, P2RY8, PABPC1, PAFAH1B2, PALB2, PATZ1, PAX3, PAX5, PAX7, PAX8, PBRM1, PBX1, PCBP1, PCM1, PDCD1LG2, PDE4DIP, PDGFB, PDGFRA, PDGFRB, PER1, PHF6, PHOX2B, PICALM, PIERCE2, PIK3CA, PIK3CB, PIK3R1, PIM1, PLAG1, PLCG1, PML, PMS1, PMS2, POLD1, POLE, POLG, POLQ, POT1, POU2AF1, POU5F1, PPARG, PPFIBP1, PPM1D, PPP2R1A, PPP6C, PRCC, PRDM1, PRDM16, PRDM2, PREX2, PRF1, PRKACA, PRKAR1A, PRKCB, PRPF40B, PRRX1, PSIP1, PTCH1, PTEN, PTK6, PTPN11, PTPN13, PTPN6, PTPRB, PTPRC, PTPRD, PTPRK, PTPRT, PWWP2A, QKI, RABEP1, RAC1, RAD17, RAD21, RAD51B, RAF1, RALGDS, RANBP2, RAP1GDS1, RARA, RB1, RBM10, RBM15, RECQL4, REL, RET, RFWD3, RGPD3, RGS7, RHOA, RHOH, RMI2, RNF213, RNF43, ROBO2, ROS1, RPL10, RPL22, RPL5, RPN1, RSPO2, RSPO3, RUNX1, RUNX1T1, S100A7, SALL4, SBDS, SDC4, SDHA, SDHAF2, SDHB, SDHC, SDHD, SET, SETBP1, SETD1B, SETD2, SETDB1, SF3B1, SFPQ, SFRP4, SGK1, SH2B3, SH3GL1, SHTN1, SIRPA, SIX1, SIX2, SKI, SLC34A2, SLC45A3, SMAD2, SMAD3, SMAD4, SMARCA4, SMARCB1, SMARCD1, SMARCE1, SMC1A, SMO, SND1, SNX29, SOCS1, SOX2, SOX21, SPECC1, SPEN, SPOP, SRC, SRGAP3, SRSF2, SRSF3, SS18, SS18L1, SSX1, SSX2, SSX4, STAG1, STAG2, STAT3, STAT5B, STAT6, STIL, STK11, STRN, SUFU, SUZ12, SYK, TAF15, TAL1, TAL2, TBL1XR1, TBX3, TCEA1, TCF12, TCF3, TCF7L2, TCL1A, TEC, TENT5C, TERT, TET1, TET2, TFE3, TFEB, TFG, TFPT, TFRC, TGFBR2, THRAP3, TLX1, TLX3, TMEM127, TMPRSS2, TNC, TNFAIP3, TNFRSF14, TNFRSF17, TOP1, TP53, TP63, TPM3, TPM4, TPR, TRA, TRAF7, TRB, TRD, TRIM24, TRIM27, TRIM33, TRIP11, TRRAP, TSC1, TSC2, TSHR, U2AF1, UBR5, USP44, USP6, USP8, VAV1, VHL, VTI1A, WAS, WDCP, WIF1, WNK2, WRN, WT1, WWTR1, XPA, XPC, XPO1, YWHAE, ZBTB16, ZCCHC8, ZEB1, ZFHX3, ZMYM2, ZMYM3, ZNF331, ZNF384, ZNF429, ZNF479, ZNF521, ZNRF3, ZRSR2
Column: 41467_2021_27889_MOESM9_ESM.xlsx-COSMICDrivers-Supplementary_Table_7_COSMIC_SNV_drivers_Mitochondria_results; 41467_2021_27889_MOESM9_ESM.xlsx-Pan-cancer-Supplementary_Table_7_SNV_driver_results_with_univariate_and_multivariate_coefficient_estimates_p-values_and_q-values
Caption: of statistically significant results in Supplementary Data 2, and full results in Supplementary Data 3–**7**  Supplementary Data 7

Genes (115): ABL1, AFF4, ARHGAP5, ARHGEF10, ARHGEF10L, ARID1A, ARID2, ASXL1, ASXL2, ATP2B3, BCOR, BCORL1, BMP5, CALR, CAMTA1, CBFB, CBL, CD74, CEBPA, CHD4, CHIC2, CIC, COL2A1, CSF3R, CSMD3, CTCF, CTNNA2, CUL3, DAXX, DDR2, DNM2, DNMT3A, EED, EGFR, ELF4, ELL, ELN, EPHA3, ETV6, EWSR1, EZH2, EZR, FANCC, FAT1, FAT4, FBXO11, FLT3, GATA2, GRM3, HOOK3, IDH1, IDH2, IKZF1, ITGAV, JAK3, KDM6A, KDR, KIT, KRAS, LARP4B, LRIG3, LRP1B, MAPK1, MAX, MDM2, MED12, MPL, MUC1, MUC16, MYB, MYC, NF1, NONO, NOTCH1, NOTCH2, NPM1, NRAS, NTRK3, NUMA1, PAX3, PDGFRA, PDGFRB, PHF6, PIK3CB, POU5F1, PRDM1, PRDM16, PTPN11, PTPRT, RAD21, RAP1GDS1, RNF213, RUNX1, RUNX1T1, SETBP1, SETD2, SF3B1, SH2B3, SMC1A, SPEN, STAG2, STRN, SUZ12, TCL1A, TET1, TET2, THRAP3, TNC, TP53, TRIM24, U2AF1, USP6, WRN, WT1, ZFHX3
Column: 41467_2021_27889_MOESM9_ESM.xlsx-AcuteMyeloidLeukemia-Supplementary_Table_7_SNV_driver_results_with_univariate_and_multivariate_coefficient_estimates_p-values_and_q-values
Caption: of statistically significant results in Supplementary Data 2, and full results in Supplementary Data 3–**7**  Supplementary Data 7

Genes (667): A1CF, ABI1, ABL1, ABL2, ACSL3, ACSL6, ACVR1, ACVR2A, AFF1, AFF3, AFF4, AKAP9, AKT1, AKT2, AKT3, ALDH2, ALK, AMER1, ANK1, APC, APOBEC3B, AR, ARAF, ARHGAP26, ARHGAP5, ARHGEF10, ARHGEF10L, ARHGEF12, ARID1A, ARID1B, ARID2, ARNT, ASPSCR1, ASXL1, ASXL2, ATF1, ATIC, ATM, ATP1A1, ATP2B3, ATR, ATRX, AXIN1, AXIN2, B2M, BAP1, BARD1, BAX, BAZ1A, BCL10, BCL11A, BCL11B, BCL2, BCL2L12, BCL3, BCL6, BCL7A, BCL9, BCL9L, BCLAF1, BCOR, BCORL1, BCR, BIRC3, BIRC6, BLM, BMP5, BMPR1A, BRAF, BRCA1, BRCA2, BRD4, BRIP1, BTG1, BTK, BUB1B, CACNA1D, CALR, CAMTA1, CANT1, CARD11, CARS1, CASP3, CASP8, CASP9, CBFA2T3, CBFB, CBL, CBLB, CBLC, CCDC6, CCNC, CCND1, CCND2, CCND3, CCNE1, CCR4, CCR7, CD209, CD274, CD28, CD74, CD79A, CD79B, CDC73, CDH1, CDH10, CDH11, CDH17, CDK12, CDK4, CDK6, CDKN1A, CDKN1B, CDKN2A, CDKN2C, CEBPA, CEP43, CHCHD7, CHD2, CHD4, CHEK2, CHST11, CIC, CIITA, CLIP1, CLP1, CLTC, CLTCL1, CNBD1, CNBP, CNOT3, CNTNAP2, COL1A1, COL2A1, COL3A1, COX6C, CPEB3, CREB3L2, CREBBP, CRLF2, CRNKL1, CRTC1, CRTC3, CSF1R, CSF3R, CSMD3, CTCF, CTNNA2, CTNNB1, CTNND1, CTNND2, CUL3, CUX1, CXCR4, CYLD, CYP2C8, CYSLTR2, DAXX, DCAF12L2, DCC, DCTN1, DDB2, DDIT3, DDR2, DDX10, DDX3X, DDX5, DDX6, DEK, DGCR8, DICER1, DNAJB1, DNM2, DNMT3A, DROSHA, EBF1, ECT2L, EED, EGFR, EIF1AX, EIF3E, EIF4A2, ELF3, ELF4, ELK4, ELN, EML4, EP300, EPAS1, EPHA3, EPHA7, EPS15, ERBB2, ERBB3, ERBB4, ERC1, ERCC2, ERCC3, ERCC4, ERCC5, ERG, ESR1, ETNK1, ETV1, ETV4, ETV5, ETV6, EWSR1, EXT1, EXT2, EZH2, EZR, FAM131B, FAM135B, FAM47C, FANCA, FANCC, FANCD2, FANCE, FANCF, FANCG, FAS, FAT1, FAT3, FAT4, FBLN2, FBXO11, FBXW7, FCGR2B, FCRL4, FEN1, FES, FGFR1, FGFR2, FGFR3, FGFR4, FH, FHIT, FIP1L1, FKBP9, FLCN, FLI1, FLNA, FLT3, FLT4, FNBP1, FOXA1, FOXL2, FOXO1, FOXO3, FOXO4, FOXP1, FOXR1, FSTL3, FUBP1, FUS, GAS7, GATA1, GATA2, GATA3, GLI1, GMPS, GNA11, GNAQ, GNAS, GOLGA5, GOPC, GPC3, GPC5, GPHN, GRIN2A, GRM3, H3-3A, H3-3B, H3C2, H4C9, HERPUD1, HEY1, HIF1A, HIP1, HLA-A, HLF, HMGA1, HMGA2, HNF1A, HNRNPA2B1, HOOK3, HOXA11, HOXA13, HOXA9, HOXC11, HOXC13, HOXD11, HOXD13, HRAS, HSP90AA1, HSP90AB1, ID3, IDH1, IDH2, IGF2BP2, IKBKB, IKZF1, IL2, IL21R, IL6ST, IL7R, IRF4, IRS4, ISX, ITGAV, ITK, JAK1, JAK2, JAK3, JAZF1, JUN, KCNJ5, KDM5A, KDM5C, KDM6A, KDR, KDSR, KEAP1, KIAA1549, KIF5B, KIT, KLF4, KLF6, KLK2, KMT2A, KMT2C, KMT2D, KNSTRN, KRAS, KTN1, LARP4B, LASP1, LATS1, LATS2, LCK, LCP1, LEF1, LIFR, LMNA, LMO1, LMO2, LPP, LRIG3, LRP1B, LSM14A, LYL1, LZTR1, MACC1, MAF, MAFB, MALT1, MAML2, MAP2K1, MAP2K2, MAP2K4, MAP3K1, MAP3K13, MAPK1, MAX, MDM2, MDM4, MECOM, MED12, MEN1, MET, MGMT, MITF, MLF1, MLH1, MLLT1, MLLT10, MLLT3, MLLT6, MN1, MNX1, MPL, MSH2, MSH6, MSI2, MSN, MTOR, MUC1, MUC16, MUC4, MUTYH, MYB, MYC, MYCL, MYCN, MYD88, MYH11, MYH9, MYO5A, MYOD1, N4BP2, NAB2, NACA, NBEA, NBN, NCKIPSD, NCOA1, NCOA2, NCOA4, NCOR1, NCOR2, NDRG1, NF1, NF2, NFATC2, NFE2L2, NFIB, NFKB2, NFKBIE, NIN, NKX2-1, NONO, NOTCH1, NOTCH2, NPM1, NR4A3, NRAS, NRG1, NSD1, NT5C2, NTHL1, NTRK1, NTRK3, NUMA1, NUP214, NUP98, OLIG2, OMD, P2RY8, PABPC1, PAFAH1B2, PALB2, PATZ1, PAX3, PAX5, PAX7, PBRM1, PBX1, PCBP1, PCM1, PDCD1LG2, PDE4DIP, PDGFB, PDGFRA, PDGFRB, PER1, PHF6, PHOX2B, PICALM, PIK3CA, PIK3CB, PIK3R1, PIM1, PLAG1, PLCG1, PML, PMS1, PMS2, POLD1, POLE, POLG, POLQ, POT1, POU2AF1, POU5F1, PPARG, PPFIBP1, PPM1D, PPP2R1A, PPP6C, PRCC, PRDM1, PRDM16, PRDM2, PREX2, PRF1, PRKACA, PRKAR1A, PRKCB, PRPF40B, PRRX1, PSIP1, PTCH1, PTEN, PTK6, PTPN11, PTPN13, PTPN6, PTPRB, PTPRC, PTPRD, PTPRK, PTPRT, PWWP2A, QKI, RABEP1, RAC1, RAD17, RAD21, RAD51B, RAF1, RALGDS, RANBP2, RAP1GDS1, RARA, RB1, RBM10, RBM15, RECQL4, REL, RET, RFWD3, RGPD3, RGS7, RHOA, RHOH, RNF213, RNF43, ROBO2, ROS1, RPL10, RPL5, RPN1, RSPO2, RUNX1, RUNX1T1, S100A7, SALL4, SBDS, SDC4, SDHA, SDHAF2, SDHB, SDHC, SDHD, SET, SETBP1, SETD2, SETDB1, SF3B1, SFPQ, SFRP4, SGK1, SH2B3, SH3GL1, SIRPA, SIX1, SIX2, SKI, SLC34A2, SLC45A3, SMAD2, SMAD3, SMAD4, SMARCA4, SMARCB1, SMARCD1, SMARCE1, SMC1A, SMO, SND1, SNX29, SOCS1, SOX2, SPEN, SPOP, SRC, SRGAP3, SRSF2, SS18, SS18L1, SSX1, STAG1, STAG2, STAT3, STAT5B, STAT6, STIL, STK11, STRN, SUFU, SUZ12, SYK, TAF15, TBL1XR1, TBX3, TCF12, TCF3, TCF7L2, TCL1A, TEC, TERT, TET1, TET2, TFE3, TFEB, TFG, TFPT, TFRC, TGFBR2, THRAP3, TLX1, TLX3, TMEM127, TMPRSS2, TNC, TNFAIP3, TNFRSF14, TNFRSF17, TOP1, TP53, TP63, TPM3, TPM4, TPR, TRA, TRAF7, TRIM24, TRIM27, TRIM33, TRIP11, TRRAP, TSC1, TSC2, TSHR, U2AF1, UBR5, USP44, USP6, USP8, VAV1, VHL, VTI1A, WAS, WIF1, WNK2, WRN, WT1, WWTR1, XPA, XPC, XPO1, YWHAE, ZBTB16, ZCCHC8, ZEB1, ZFHX3, ZMYM2, ZMYM3, ZNF331, ZNF384, ZNF429, ZNF479, ZNF521, ZNRF3, ZRSR2
Column: 41467_2021_27889_MOESM9_ESM.xlsx-BladderCancer-Supplementary_Table_7_SNV_driver_results_with_univariate_and_multivariate_coefficient_estimates_p-values_and_q-values
Caption: of statistically significant results in Supplementary Data 2, and full results in Supplementary Data 3–**7**  Supplementary Data 7

Genes (285): ABL1, ACVR1, AKT1, AKT2, AKT3, ALK, AMER1, APC, AR, ARAF, ARID1A, ARID1B, ARID2, ASXL1, ASXL2, ATM, ATR, ATRX, AXIN1, AXIN2, B2M, BAP1, BARD1, BCL10, BCL2, BCL6, BCOR, BIRC3, BLM, BMPR1A, BRAF, BRCA1, BRCA2, BRD4, BRIP1, BTK, CALR, CARD11, CASP8, CBFB, CBL, CCND1, CCND2, CCND3, CCNE1, CD274, CD79A, CD79B, CDC73, CDH1, CDK12, CDK4, CDK6, CDKN1A, CDKN1B, CDKN2A, CDKN2C, CEBPA, CHEK2, CIC, CREBBP, CRLF2, CSF1R, CSF3R, CTCF, CTNNB1, CUL3, CXCR4, CYLD, CYSLTR2, DAXX, DDR2, DICER1, DNAJB1, DNMT3A, DROSHA, EED, EGFR, EIF1AX, EIF4A2, ELF3, EP300, EPAS1, EPHA3, EPHA7, ERBB2, ERBB3, ERBB4, ERCC2, ERCC3, ERCC4, ERCC5, ERG, ESR1, ETV1, ETV6, EZH2, FANCA, FANCC, FAT1, FBXW7, FGFR1, FGFR2, FGFR3, FGFR4, FH, FLCN, FLT3, FLT4, FOXA1, FOXL2, FOXO1, FOXP1, FUBP1, GATA1, GATA2, GATA3, GLI1, GNA11, GNAQ, GNAS, GRIN2A, H3-3A, H3-3B, H3C2, HNF1A, HRAS, ID3, IDH1, IDH2, IKZF1, IL7R, IRF4, JAK1, JAK2, JAK3, JUN, KDM5A, KDM5C, KDM6A, KDR, KEAP1, KIT, KLF4, KMT2A, KMT2C, KMT2D, KNSTRN, KRAS, LATS1, LATS2, LMO1, MALT1, MAP2K1, MAP2K2, MAP2K4, MAP3K1, MAP3K13, MAPK1, MAX, MDM2, MDM4, MED12, MEN1, MET, MITF, MLH1, MPL, MSH2, MSH6, MSI2, MTOR, MUTYH, MYC, MYCL, MYCN, MYD88, MYOD1, NBN, NCOR1, NF1, NF2, NFE2L2, NOTCH1, NOTCH2, NPM1, NRAS, NSD1, NTHL1, NTRK1, NTRK3, PALB2, PAX5, PBRM1, PDCD1LG2, PDGFRA, PDGFRB, PHOX2B, PIK3CA, PIK3CB, PIK3R1, PIM1, PMS1, PMS2, POLD1, POLE, PPARG, PPM1D, PPP2R1A, PPP6C, PRDM1, PREX2, PRKAR1A, PTCH1, PTEN, PTPN11, PTPRD, PTPRT, RAC1, RAD21, RAD51B, RAF1, RARA, RB1, RBM10, RECQL4, REL, RET, RHOA, RNF43, ROS1, RUNX1, SDHA, SDHAF2, SDHB, SDHC, SDHD, SETD2, SF3B1, SH2B3, SMAD2, SMAD3, SMAD4, SMARCA4, SMARCB1, SMARCD1, SMO, SOCS1, SOX2, SPEN, SPOP, SRC, SRSF2, STAG2, STAT3, STAT5B, STK11, SUFU, SUZ12, SYK, TBX3, TCF3, TCF7L2, TERT, TET1, TET2, TGFBR2, TMEM127, TMPRSS2, TNFAIP3, TNFRSF14, TOP1, TP53, TP63, TRAF7, TSC1, TSC2, TSHR, U2AF1, VHL, WT1, WWTR1, XPO1, ZFHX3, ZRSR2
Column: 41467_2021_27889_MOESM9_ESM.xlsx-BiliaryCancer-Supplementary_Table_7_SNV_driver_results_with_univariate_and_multivariate_coefficient_estimates_p-values_and_q-values; 41467_2021_27889_MOESM9_ESM.xlsx-BreastLobularCarcinoma-Supplementary_Table_7_SNV_driver_results_with_univariate_and_multivariate_coefficient_estimates_p-values_and_q-values
Caption: of statistically significant results in Supplementary Data 2, and full results in Supplementary Data 3–**7**  Supplementary Data 7

Genes (641): A1CF, ABI1, ABL1, ABL2, ACSL3, ACSL6, ACVR1, ACVR2A, AFF1, AFF3, AFF4, AKAP9, AKT1, AKT2, AKT3, ALDH2, ALK, AMER1, ANK1, APC, APOBEC3B, AR, ARAF, ARHGAP26, ARHGAP5, ARHGEF10, ARHGEF10L, ARHGEF12, ARID1A, ARID1B, ARID2, ARNT, ASPSCR1, ASXL1, ASXL2, ATF1, ATIC, ATM, ATP1A1, ATP2B3, ATR, ATRX, AXIN1, AXIN2, B2M, BAP1, BARD1, BAX, BAZ1A, BCL10, BCL11A, BCL11B, BCL2, BCL2L12, BCL3, BCL6, BCL9, BCL9L, BCLAF1, BCOR, BCORL1, BCR, BIRC3, BIRC6, BLM, BMP5, BMPR1A, BRAF, BRCA1, BRCA2, BRD3, BRD4, BRIP1, BTK, BUB1B, CACNA1D, CALR, CAMTA1, CANT1, CARD11, CARS1, CASP3, CASP8, CASP9, CBFA2T3, CBFB, CBL, CBLB, CBLC, CCDC6, CCNB1IP1, CCNC, CCND1, CCND2, CCND3, CCNE1, CCR4, CCR7, CD274, CD28, CD74, CD79A, CD79B, CDC73, CDH1, CDH10, CDH11, CDH17, CDK12, CDK4, CDK6, CDKN1A, CDKN1B, CDKN2A, CDKN2C, CDX2, CEBPA, CEP43, CHD2, CHD4, CHEK2, CHIC2, CHST11, CIC, CIITA, CLIP1, CLP1, CLTC, CLTCL1, CNBD1, CNOT3, CNTNAP2, COL1A1, COL2A1, COL3A1, COX6C, CPEB3, CREB1, CREB3L1, CREB3L2, CREBBP, CRLF2, CRNKL1, CRTC1, CRTC3, CSF1R, CSF3R, CSMD3, CTCF, CTNNA2, CTNNB1, CTNND1, CTNND2, CUL3, CUX1, CXCR4, CYLD, CYP2C8, CYSLTR2, DAXX, DCAF12L2, DCC, DCTN1, DDB2, DDR2, DDX10, DDX3X, DDX5, DDX6, DEK, DGCR8, DICER1, DNAJB1, DNM2, DNMT3A, DROSHA, EBF1, ECT2L, EED, EGFR, EIF1AX, EIF3E, EIF4A2, ELF3, ELF4, ELK4, ELL, ELN, EML4, EP300, EPAS1, EPHA3, EPHA7, EPS15, ERBB2, ERBB3, ERBB4, ERC1, ERCC2, ERCC3, ERCC4, ERCC5, ERG, ESR1, ETNK1, ETV1, ETV5, ETV6, EWSR1, EXT1, EXT2, EZH2, EZR, FAM131B, FAM135B, FAM47C, FANCA, FANCC, FANCD2, FANCE, FANCF, FANCG, FAS, FAT1, FAT3, FAT4, FBLN2, FBXO11, FBXW7, FCRL4, FEN1, FES, FEV, FGFR1, FGFR2, FGFR3, FGFR4, FH, FHIT, FIP1L1, FKBP9, FLCN, FLI1, FLNA, FLT3, FLT4, FNBP1, FOXA1, FOXL2, FOXO1, FOXO3, FOXO4, FOXP1, FUBP1, FUS, GAS7, GATA1, GATA2, GATA3, GLI1, GMPS, GNA11, GNAQ, GNAS, GOLGA5, GOPC, GPC3, GPC5, GPHN, GRIN2A, GRM3, H3-3A, H3-3B, H3C2, HEY1, HIF1A, HIP1, HLA-A, HLF, HMGA1, HMGA2, HNF1A, HNRNPA2B1, HOOK3, HOXA11, HOXA13, HOXA9, HOXC13, HOXD11, HOXD13, HRAS, HSP90AA1, HSP90AB1, ID3, IDH1, IDH2, IGF2BP2, IKBKB, IKZF1, IL2, IL21R, IL6ST, IL7R, IRF4, IRS4, ISX, ITGAV, ITK, JAK1, JAK2, JAK3, JAZF1, JUN, KCNJ5, KDM5A, KDM5C, KDM6A, KDR, KEAP1, KIAA1549, KIF5B, KIT, KLF4, KLF6, KLK2, KMT2A, KMT2C, KMT2D, KNSTRN, KRAS, KTN1, LARP4B, LASP1, LATS1, LATS2, LCK, LCP1, LIFR, LMNA, LMO1, LPP, LRIG3, LRP1B, LSM14A, LZTR1, MACC1, MAF, MALT1, MAML2, MAP2K1, MAP2K2, MAP2K4, MAP3K1, MAP3K13, MAPK1, MAX, MDM2, MDM4, MECOM, MED12, MEN1, MET, MGMT, MITF, MLF1, MLH1, MLLT1, MLLT10, MLLT3, MLLT6, MN1, MNX1, MPL, MSH2, MSH6, MSI2, MSN, MTCP1, MTOR, MUC1, MUC16, MUC4, MUTYH, MYB, MYC, MYCL, MYCN, MYD88, MYH11, MYH9, MYO5A, MYOD1, N4BP2, NAB2, NACA, NBEA, NBN, NCKIPSD, NCOA1, NCOA2, NCOR1, NCOR2, NDRG1, NF1, NF2, NFATC2, NFE2L2, NFIB, NFKB2, NFKBIE, NIN, NONO, NOTCH1, NOTCH2, NPM1, NR4A3, NRAS, NRG1, NSD1, NT5C2, NTHL1, NTRK1, NTRK3, NUMA1, NUP214, NUP98, OMD, P2RY8, PABPC1, PALB2, PAX3, PAX5, PAX7, PAX8, PBRM1, PBX1, PCBP1, PCM1, PDCD1LG2, PDE4DIP, PDGFB, PDGFRA, PDGFRB, PER1, PHF6, PHOX2B, PICALM, PIK3CA, PIK3CB, PIK3R1, PIM1, PLAG1, PLCG1, PML, PMS1, PMS2, POLD1, POLE, POLG, POLQ, POT1, POU5F1, PPARG, PPFIBP1, PPM1D, PPP2R1A, PPP6C, PRCC, PRDM1, PRDM16, PRDM2, PREX2, PRF1, PRKACA, PRKAR1A, PRKCB, PRPF40B, PRRX1, PSIP1, PTCH1, PTEN, PTPN11, PTPN13, PTPN6, PTPRB, PTPRC, PTPRD, PTPRK, PTPRT, PWWP2A, QKI, RABEP1, RAC1, RAD17, RAD21, RAD51B, RAF1, RALGDS, RANBP2, RAP1GDS1, RARA, RB1, RBM10, RBM15, RECQL4, REL, RET, RFWD3, RGPD3, RGS7, RHOA, RNF213, RNF43, ROBO2, ROS1, RPL10, RPL5, RPN1, RSPO2, RUNX1, RUNX1T1, SALL4, SBDS, SDC4, SDHA, SDHAF2, SDHB, SDHC, SDHD, SETBP1, SETD2, SETDB1, SF3B1, SFPQ, SFRP4, SGK1, SH2B3, SH3GL1, SIRPA, SIX1, SKI, SLC34A2, SLC45A3, SMAD2, SMAD3, SMAD4, SMARCA4, SMARCB1, SMARCD1, SMARCE1, SMC1A, SMO, SND1, SNX29, SOCS1, SOX2, SPEN, SPOP, SRC, SRGAP3, SRSF2, SS18, SSX1, SSX4, STAG1, STAG2, STAT3, STAT5B, STAT6, STIL, STK11, STRN, SUFU, SUZ12, SYK, TAL1, TBL1XR1, TBX3, TCEA1, TCF12, TCF3, TCF7L2, TEC, TERT, TET1, TET2, TFE3, TFG, TFPT, TFRC, TGFBR2, THRAP3, TMEM127, TMPRSS2, TNC, TNFAIP3, TNFRSF14, TOP1, TP53, TP63, TPM3, TPM4, TPR, TRA, TRAF7, TRIM24, TRIM27, TRIM33, TRIP11, TRRAP, TSC1, TSC2, TSHR, U2AF1, UBR5, USP6, USP8, VAV1, VHL, VTI1A, WAS, WIF1, WNK2, WRN, WT1, WWTR1, XPA, XPC, XPO1, ZBTB16, ZCCHC8, ZEB1, ZFHX3, ZMYM2, ZMYM3, ZNF331, ZNF429, ZNF479, ZNF521, ZNRF3, ZRSR2
Column: 41467_2021_27889_MOESM9_ESM.xlsx-BreastCarcinoma-Supplementary_Table_7_SNV_driver_results_with_univariate_and_multivariate_coefficient_estimates_p-values_and_q-values
Caption: of statistically significant results in Supplementary Data 2, and full results in Supplementary Data 3–**7**  Supplementary Data 7

Paper: PMC8752853 (part 1 of 5)
